Paper: PMC7028848
Source: Rummagene, which extracts columns of genes from supplementary tables. Genes are given as human symbols even where the study used another organism, and not in the table's order.

Column: JCMM-24-2451.nxml--GeneName
Caption: followed by PCDH11Y, which showed mutations in peripheral blood samples from five patients (Table **5**)  Consensus mutation genes in the O‐T2DM groupNOP9PCDH11YVCANPCK2EGFLRP1BZNF268DIAPH1DIAPH3CEP72
Genes (7): BNC2 TRPM5 C1orf167 HAVCR1 TSPYL6 VCAN ADAMTS6

Column: JCMM-24-2451.nxml--Gene_Name
Genes (10): DIAPH3 ZNF268 EGF PCK2 DIAPH1 CEP72 NOP9 LRP1B VCAN PCDH11Y
